Paper: PMC10628887
Source: Rummagene, which extracts columns of genes from supplementary tables. Genes are given as human symbols even where the study used another organism, and not in the table's order.

Column: mmc1.docx-1-Gene
Genes (5): AR, SYP, ENO2, GAPDH, ZFP91
